Paper: PMC5932233
Source: Rummagene, which extracts columns of genes from supplementary tables. Genes are given as human symbols even where the study used another organism, and not in the table's order.

Column: v1.xml-Table_3-GenomicAberration
Genes (16): PIK3CA, CCNE1, KRAS, ERBB2, MYC, BRAF, CDKN2A, FGFR1, CDK4, EGFR, MET, CDK6, PTEN, TP53, CTNNB1, ARID1A
